Source: Rummagene, which extracts columns of genes from supplementary tables. Genes are given as human symbols even where the study used another organism, and not in the table's order.

Genes (88): CCR5, CCL26, IL38, IL13RA1, CD40LG, CCL18, IL37, CXCL9, CXCL5, CCL2, IL1B, IL5RA, CCL1, IL1RN, CCR9, CCR6, CEBPB, CCR7, CCL20, LTB, CCL21, AIMP1, IL22, BCL6, LTB4R, CCL23, CCR3, CCL3, CCL17, CCL5, CXCL10, CCR2, RPL13A, IL10RB, CCL19, IL13, CXCL8, CARD18, CXCL2, C4A, CRP, CCL25, IL17C, LTA, CCL8, CCL16, CX3CR1, IL10, CXCL1, CCL24, CXCL3, IL36B, C3, CXCL12, CCL7, IL36RN, ABCF1, GAPDH, CXCL6, CCR1, IL9R, CCR4, CCL13, IL10RA, IL5, MIF, HPRT1, IL9, CCL11, C5, CCR8, CXCL14, IL1A, XCR1, ACTB, B2M, CXCL11, SPP1, CXCL13, CXCR2, CCL4, CCL15, TOLLIP, IFNA2, IL36G, IL1R1, TNF, IL36A
Column: 12967_2018_1490_MOESM1_ESM.docx-2-Symbol
Caption: D Systems, Minneapolis, MN according to manufacturer’s protocol (standard curve shown in Additional file **1**)  Additional file 1: Table S1. Demographics and clinical characteristics of patients from whom samples were analyzed using Affymetrix Arrays. Table S2. Demographics and clinical characteristics of patients from whom samples were analyzed using the Human Inflammatory Cytokines and Receptors PCR Array. Table S3. Expression of genes in severe fibrosis relative to normal histology using the Human Inflammatory Cytokines and Receptors PCR Array. Table S4. Demographics and histological characteristics of patients from whom samples were analyzed using the CCL20 ELISA. Figure S1. Quantification of Oil Red O stained lipid-loaded HEPG2 cells. Figure S2. Quantification of Oil Red O stained lipid-loaded LX-2 cells. Figure S3. CCL20 protein levels in media of lipid-loaded LX-2 cells. Figure S4. CCL20 ELISA standard curve

Genes (8): LCK, DEFA1, RTN1, AKR1B10, CCL20, STMN2, COL15A1, IGL
Column: 12967_2018_Article_1490.nxml--Gene
Caption: RNA samples (nine total samples) from patients whose liver histology was classified as grades **1**  Transcripts showing the highest up-regulation measured using the U133 human genome array (Affymetrix) in severe fibrosis relative to normal histologyCCL20STMN2IGHMRTN1IGLAKR1B10LCKDEFA1COL15A1

Paper: PMC5937820
